Gene lists read by software from the paper's tables and supplementary files (Rummagene). Names were converted to human gene symbols, whatever the organism studied; row order is not kept.

Genes (178): PARP10, CD274, PET117, TRIM69, LGALS3BP, IFITM1, RNF19B, TNFAIP6, RNF213, ISG15, HPN, SOD2, C4B, OAS2, PSMB9, SDC4, LGALS1, IRF7, GBP3, ERAP1, HSPB9, TAP1, HOXD3, WARS1, C3, SOCS1, GDA, SLC2A6, COCH, CXCL16, PSMB10, SLAMF8, NPB, SP100, ALB, PARP14, IFI35, IFIT1, CCL7, TRIM21, MPEG1, MLKL, PRR5L, TAPBPL, APOD, CFB, DRAM1, IFITM5, STAT2, PLD4, RTP4, NFKBIE, TLCD3B, AMIGO2, EPSTI1, MX2, CCL5, RBM3, ICAM1, C1QTNF3, IFIT3, IRF8, RNF122, IFI44, IFIH1, CCL19, SAMHD1, TMEM140, TRPV3, OASL, IRF1, CCL8, TGM2, PPP1R3B, TMEM176A, CCL2, FDPS, AMN, GPM6B, XDH, CXCL9, LXN, PARP12, PSME2, PARP9, FGL2, XAF1, PSME1, CCRL2, CALHM6, DDX60, PIM1, LY6E, NRP2, DHX58, IFITM3, RARRES1, PLAUR, PYCARD, RSAD2, TAPBP, CTRL, GREB1L, CD63, ZBP1, GGCT, NPC2, PLAAT3, GBP5, PLAC8, PLA1A, HAP1, TAP2, C2, COL28A1, SP110, CXCL10, TIMP1, ALOXE3, SERPING1, LY6S, LIFR, CIITA, SP140, B2M, TSPO, GBP2, GBP6, GBP7, ECSCR, UBE2L6, EIF4E3, PRRX2, TMEM176B, LTBP2, IL15RA, OAS3, GBP4, TLR3, RELB, CD74, CALHM5, USP18, FTH1, UBD, RARRES2, ALX3, BATF2, TNFAIP2, MX1, PARP11, EXOC3L4, PTGIR, HERC6, CASP4, DCLK1, CMPK2, GLT1D1, IFITM2, NOD1, IRGM, NLRC5, APOL6, FAS, FAM89A, CYP7B1, CSTB, UBA7, BST2, RPS2, VCAM1, STAT1, TXN, IL18BP, DTX3L, PSMB8, H3C6, CD82
Column: elife-94698-supp3.xlsx-venn_result1715326179648645555-Gene_List

Paper: PMC11364439
